Gene lists read by software from the paper's tables and supplementary files (Rummagene). Names were converted to human gene symbols, whatever the organism studied; row order is not kept.

Genes (6): C1R, DCN, MMP2, PTX3, QSOX1, TYRP1
Column: ijms-22-06441.nxml--Protein_Symbol
Caption: and reverse decreasing 8 of them, as shown in the ratio Fn-fs+VIP:Fn-fs (Figure 2a, **Table 2**)  VIP-modulated proteins in the in the Fn-fs-stimulated secretome of OA SF-AC co-cultures identified by SILACC3CHI3L1PTX3QSOX1DCNCTSBMMP2C1RTUBA1B

Genes (9): C1R, C3, CHI3L1, CTSB, DCN, MMP2, PTX3, QSOX1, TUBA1B
Column: ijms-22-06441.nxml--Gene_Symbol

Paper: PMC8235106
